Gene lists read by software from the paper's tables and supplementary files (Rummagene). Names were converted to human gene symbols, whatever the organism studied; row order is not kept.

Genes (11): AKT1 CCNA2 CDH3 CXCR4 MKI67 MST1R MT-CO2 NOTCH1 PTEN TP53 TWIST1
Column: vetsci-03-00017.nxml--Gene
Caption: the tumorigenic process and for that reason great importance has been attributed to them (**Table 1**)  This table summarizes the critical cancer genes already analyzed in feline mammary carcinomasTP53ERRB2MST1RERTWIST1BCL-2CCNA2COX2PTENAKTmTORCXCR4CTNNsCDH1 CDH2CDH3CLDN2 CLDN7NOTCH1PRKRT 5/6MKI67

Paper: PMC5606576
